Paper: PMC6335568
Gene lists read by software from the paper's tables and supplementary files (Rummagene). Names were converted to human gene symbols, whatever the organism studied; row order is not kept.

Column: mmc6.xlsx-Table_S5-Upstream_Regulator
Caption: CDKN1A (p21) pathways were predicted to be highly activated in HCM iCMs (Figure 5F; **Table S5**)  Table S5. Pathway Analysis from iCM RNA Sequencing
Genes (17): KDM5B RABL6 TP53 TCF3 ESR1 ERBB2 CDKN2A S100A6 RB1 CSF2 CDKN1A E2F3 RARA SMARCB1 NUPR1 TBX2 PTGER2

Column: mmc5.xlsx-Table_S4-MYBPC3_-_vs_Control
Caption: analyzed differentially expressed transcripts that were common to all HCM iCM models (Figure S4C; **Table S4**)  Table S4. Differential Expression from iCM RNA Sequencing
Genes (972): LDLRAD4 EME1 LBR USP18 CD109 ACSL4 SOCS6 CLSPN DDX11 E2F2 KIF23 C7 CDON EXO1 RCC1 MME SMC4 PLXNA4 GDF7 CDH5 ZWILCH FSTL1 PHTF2 TOP2B TGFBR2 LRIG1 PHF8 MAOA DSCC1 TSHZ2 RFWD3 SRPK1 CCBE1 ACTL6A PTAR1 PENK COL1A1 ITGA4 PECAM1 OLR1 THY1 PRPF38B NOTCH3 COL9A3 KIF22 GLIS3 TMX1 BRCA2 ARL10 TMT1A DSC3 NET1 C4orf46 PARP14 KIF14 MAMDC2 S1PR3 NEMP1 SFRP5 DNAH11 HSF2 NFYA ZFHX4 AURKB CKS1B SMAD4 ARID5B RAD54L HNRNPLL DOP1B BMP6 INCENP BRINP3 TMSB4X MEX3C ECT2 NUP205 PABPC4L NCAPG2 SGCD OIT3 MCU SHC3 BMPR1B TRIM2 GATA5 SLC4A7 CMKLR1 TTK KIF18A ACKR3 CEP135 CIP2A SPIRE1 CEP152 NCAPD2 MYBL2 PIEZO2 DKK1 ANKRD12 SASS6 CHORDC1 ANLN ACTG2 CDC20 KAT6A FOXO1 ZWINT RMI1 ELOVL5 SYT11 COLEC11 CYBRD1 BUB1B CENPK PRDM16 ERCC6L B3GLCT L3MBTL3 PTGES3 LASP1 KLHL31 IL17RD TUBA1C HAUS1 TRIM38 DTX3L SGPP1 DSN1 YOD1 TPM4 GNAI1 EYA2 ARSI ARL6IP1 WDFY3 CALHM5 TMEM170B DEPDC1 TCEAL7 KIAA1958 LGALS1 GRAMD4 ITPRIP BRWD1 REEP4 SSPN KCNN3 NMU STK26 STX2 TPD52 CDKN2A SH2D3C NUP160 THAP3 KCNMA1 EPB41L2 HP1BP3 IL7R FAT4 GABRP TAGLN2 ARAP3 RASD2 FIRRM NNMT RTKN2 SULT1B1 TSEN15 MAP2 GLIPR1 DDIAS SH3TC1 KIF24 STAG2 BBS7 RECQL4 COTL1 ANOS1 SYT1 FBN1 STMN1 PPP2R2A RAB23 SNX18 SLC71A1 EFNB2 MFAP5 DLC1 VAV3 TNS1 FOXC2 HMGA2 FADS2 RBL1 ERFE RPE65 PID1 NCAPH CREBZF CENPV BMP10 MELK BCL11A ETNK1 LPAR1 UBA6 PDS5B ART4 DDHD1 RECQL SEMA5A QSER1 PIF1 CDC45 TLL1 TLE1 RHOU BUB1 WDR76 G2E3 SRP9 FANCD2 DENND1B ITPR1 RTTN MYH10 TRANK1 SET DOK7 NRXN1 NFIB LPCAT2 ARHGDIB TCAF1 CAMK4 IQCB1 KLHL23 THBS2 PLA2R1 ANTXR1 PRELID3B PIK3R1 SGMS1 PRC1 CD274 WDHD1 PTPRZ1 FXYD5 MASTL NIN RALA FRMD4A SIAH2 GINS1 VGLL3 EPN2 PHLPP1 NUSAP1 JMJD6 RIN2 CCDC184 BACH2 MTSS1 MMP14 ANKRD40 MBP MGAT4A CTBP2 NSD3 WAC HMGB1 KNTC1 NUDT1 COL3A1 NUFIP2 CHSY1 CCDC34 ELOVL2 BMAL2 TFPI2 ADCY5 WWC1 DGKH TRPC4 HELLS FBXO5 ENC1 PHIP SLC35D1 UBE2V2 LRRC55 SNRPD1 GRIA4 MSL1 ZNF281 CKAP2L HMMR YEATS4 SCLT1 SPATA13 CDC25C RACGAP1 NDC80 SBSPON TWSG1 HJURP HNRNPH3 ATF1 RUMY2 USP1 FLI1 VRK1 PKIB SACS SCARA3 ETS1 ITGA8 RLF RRM1 SPOPL AFAP1 CLCN3 RUMY1 GCNT2 FANCA MAN1A1 HASPIN THBD PPIA CDC25B CXCL12 PTMA NUF2 BMP4 MRC2 NDC1 BRD3 NSD2 POGK PLAT RBMX ANGPTL2 CDKL1 ZNF217 SMC3 COL6A3 FHDC1 CHD1 C6 PCDH10 CDCA5 GJA4 GPR161 DEPDC1B SECISBP2L KCTD16 GCOM1 NAB1 EMCN CDCA8 MKI67 NUPR1 H2AZ1 SFT2D1 RRM2 KIF11 MAP3K7CL FANCM BRIP1 TFPI UGCG GSDMB WRN CBLN2 STIM1 HECA EMILIN1 TXNRD2 HS6ST1 AURKA UBE2T APOLD1 ITPRID2 CCDC18 GINS4 ANKLE2 TMSB10 WDR62 CREB1 KCNJ2 NRK GPR180 HHEX WDR47 UBE2C LPP TSPO ADAMTSL1 GYPC ORC6 STC2 IFIT3 PLK1 C5orf24 SYT4 CACNB3 H2AX HUNK GBP1 CDC7 SACK1D CCNB2 RP2 CPAP EZH2 PBX3 SHISA3 EHD2 PRKD3 GOLPH3 ACLY PLK4 RPRD1A CDKN3 ZFP14 S1PR5 GRB10 ZNF143 EIF2AK2 SAPCD2 PPP3CB ERG AGO2 RSRC2 ANKRD6 LOX ATAD5 PPP1R16B IFITM1 PRR11 RNF150 KCNMB1 MZT1 UHRF2 PLXNC1 LPL MIS18BP1 FIGNL1 C5orf46 LDLRAD3 PCDH18 PANK3 CYP26B1 ACSM3 CSGALNACT1 ZNF292 LMNB2 SGO2 PLS3 CSDC2 RNASEH2A DOCK4 MAT2B UBE2S DEK ZNF804A GREP1 PUM2 BLM CEP128 FEN1 PPP1CC MCM2 ZBTB44 ZDBF2 CENPE PLAG1 SETD5 ITGB8 NUMA1 ABCA8 CCDC150 SH3PXD2B ARHGEF2 CEP55 VIM PDGFRB INTS2 MMP2 MMP10 MED14 TNFRSF11B GLCCI1 CLIC4 TRIM58 SMNDC1 CCDC80 ADAM12 LIN7C MCM6 PITPNC1 ATL2 RARG SLITRK6 EFNA5 GAS2L3 BAZ1B NMB GTF2IRD1 COL15A1 GJA5 ZNF184 SANBR TEK CHMP4C NOL11 LNPK APLNR GUCY1B1 TRIM59 GLI3 RHOBTB1 CCT2 BCAT1 POLE FOXC1 TBX5 UTP18 CASP7 CENPA CASP8AP2 TASOR VANGL1 TMSB15A FBLN1 HAUS6 PLCL1 KIT XPO4 LRRC32 MCMBP ZNF182 ECSCR HDIP1 USP28 GRIN2B NFIX GTSE1 FLRT2 STIL CBL DRP2 PDGFB CKS2 RPSA COMT UPK1B ASPM PDE10A STARD4 ZNF74 JPT1 CORO1C LRRC17 NEDD1 KATNBL1 DUT C18orf54 SLC26A2 CD34 G3BP1 CALCRL HRH2 MCUB ZBTB6 PTTG1 CCNA2 ZBTB34 KLHL3 RNF122 SAT1 RSBN1 EIF1B PHF19 MMS22L KIF20A TRIL NFKBIZ SGO1 SPC24 SPEN DTL CDC6 PURB NHERF1 HHIP GFPT2 BCHE SPAG5 SYNPO TRAF2 SH3PXD2A EDN1 CENPI MTBP EPHA3 NEK6 PRIM2 SCML2 RAP2A STAC PDE4B FADS1 CD248 CCDC117 C3 LIPA SERPINB9 ADGRF5 ZDHHC20 SNTB1 IQGAP3 GPR63 PRXL2A GRAMD1B ZNF521 LIFR PHF14 TMPO PTBP1 DENND2A HECW2 EMP1 ADAMTSL2 DPY30 UGDH PNRC2 SKA2 SNRPE DPYSL2 SOBP RAB3C PRR5L DR1 CEP57L1 AHCTF1 SREK1IP1 PSRC1 STARD9 ADD2 RAD21 UBXN7 KIF4A ZBTB11 GUCY1A2 EFEMP1 F2R GJA1 TPX2 YY1 UBA7 GJC1 ADGRA3 CLK1 ST6GALNAC5 SMOC2 PKMYT1 FANCG NUAK1 SKA3 KNSTRN BAZ1A SYTL4 CDCA2 POLE2 XRCC2 POLQ RAD54B MYCT1 CERKL CDKN1B TRIP13 NUP153 ZNF561 CENPF IGFBP5 SPINDOC PLOD2 DBF4 GNG11 LYPD1 PSIP1 RDH14 TROAP ADCY3 NEIL3 CCL21 FBXL7 KHDRBS3 CXCL8 ESAM KIF2C RORB ISOC1 CRIM1 CHRM3 DAAM2 GABRB2 COL8A1 TM4SF1 PBK CDR2L LCORL PRPF3 ZNF613 BST1 PLXND1 MAGI3 NCAPG ERICH5 PTGS2 TMEM200C MMP16 TENT4B CCNF CENPQ MATN3 SMC2 FRY OSR1 SEL1L3 P4HA1 SULF1 EPHB4 PAMR1 ST8SIA4 KNL1 PLEKHG1 ANGPT1 MECOM OXTR TRAIP GPR22 KPNA2 TXNIP FAR1 FMOD DCP2 CDR2 APAF1 CARD6 SLC16A7 MYO10 NFIA FAM111B ATXN1 CSE1L VEZF1 TRIM33 HAND2 PMEPA1 YEATS2 CLDND1 DPYSL5 PRPF39 TGFBR3 STMN2 TK1 MYLK DCAF12 ATP8A1 DCK EPAS1 SCN5A NUS1 TMEM35A ALG10B CENPU KLHL29 TMEM131L KMT2A ZBTB38 SOX17 RHOJ PLXDC1 PURG POC1A COL14A1 ANKRD27 BDNF GLRB CENPH KIF18B SLC12A6 CSTF2 CHSY3 RFC4 RAPGEF4 BIRC5 ARSJ TMED5 CKAP2 CIT AGPAT5 MXD3 KMT5A BCORL1 SLC38A2 XKR5 CNN3 GUCY1A1 TNKS2 PTPRB TACC3 RIF1 HMBOX1 NCOA7 TCF21 ASF1B GNAQ UBE2J1 SPDL1 CCNB1 APPL1 SH2D7 FOXM1 CBX1 TIAM1 NWD2 DNA2 NFXL1 RFLNB ASS1 ARG2 NPAT ALDOC CDK1 PDE3A RTN3 FMNL3 FGF12 STK38L CNOT6L ZFPM2 CDK2 ATF2 PALMD FANCI TIE1 SLN TCF12 MCM10 LIMA1 CCDC77 TIA1 PARPBP GMFB CNOT8 PCLAF CDK2AP1 PTPRG ORC2 AFF3 CDCA3 STXBP5 JPH4 F2RL2 SSX2IP NCKAP5 CNTNAP3 LNX2 HAPLN1 GAS1 LIMCH1 SLITRK2 FANCB FABP5 GPSM2 CENPN KIF20B SGIP1 MYBL1 GABRA4 ARHGAP19 ITGA11 CGGBP1 SRSF1 PPP1R14A KLF6 ZNF354B SAMD5 RAD51AP1 KRCC1 MND1 KCNJ3 BNC1 ATP11C B3GNT5 SIPA1L1 ETV1 IFIT2 SATB1 PIMREG COL6A6 FLT1 NPR1 ATAD2 DLGAP5 SMS P4HA3 CHAF1A PDE1C RANBP1 ESCO2 MEX3A BGN RSL24D1 PKN3 TICRR GNG2 SERPINE2 GGH EFS IGFBP7 TIFA TMOD3 DBF4B PLCL2 PM20D2 MPHOSPH6 BRCA1 GPBP1 EXOSC9 CHEK1 CD200 MARCKS CSAG1 NUP107 SLC6A4 PTX3 ZBTB33 ESPL1 JUN TSC22D2 PYGO1 LRATD2 NCAPD3 AKR1B1 B4GALT5 SHCBP1 PPP2R5E DACH1 CA12 RAD51 SP100 CPEB2 BORA KCNQ3 NEK2 BRD8 HTRA3 ARL6IP6 ZMYM2 TOPBP1 CEP97 KLHL15 MTFR2 TOP2A MAD2L1 LGR4

Column: mmc5.xlsx-Table_S4-MYBPC3-R502W_-_vs_Control
Caption: analyzed differentially expressed transcripts that were common to all HCM iCM models (Figure S4C; **Table S4**)  Table S4. Differential Expression from iCM RNA Sequencing
Genes (607): HMGB2 PID1 MYRF THBD NKAIN1 DKK1 SACK1D PFKFB3 DPYSL2 MCM10 EMCN NUDT11 CBX2 RECQL4 FRMD4A ARHGAP11B ENO1 KNL1 DENND2A NHERF2 ORC1 RNF26 ANLN ACSM3 CTXN1 NET1 SKI LIMK1 PBK TRIP13 TMEM35A ZNF681 CKAP2L BMP6 PCDH18 PTMA PPIA GJA4 KNTC1 ARRB1 CDCA8 ASAP2 GDF7 KIF18A INA PCDHGA3 VRK1 TBL2 BORA OSMR CIT SUFU COL2A1 GPSM2 HMGA1 MND1 DZIP1 TLE3 H2AZ1 FLI1 LRRC17 LYL1 TGFB2 CERKL DOK4 UBE2T FBLN1 DNA2 IL1R1 ASS1 XKRX LRRC8D CDC42EP1 TICRR BLM SPDL1 SH3PXD2B PELI2 RACGAP1 MZT1 IL18R1 UNC5B KNSTRN BCAT1 BCOR PAQR4 XRCC2 NLN KIF18B KIF4A BID TMEM88 EME1 NEK2 MYO10 GPR158 CHSY1 GLI3 ANKS6 ESPL1 TLE1 MAP3K7CL MTCL2 CCNB2 ASPNAT CRACD FEN1 RCOR2 HMGB3 CDC25C RAB3C ZNF469 ZWILCH PLS3 PDGFRA BRCA1 FXYD5 KCTD16 RFWD3 EML4 SMAD7 CDCA5 ALG8 TUBA1C RAD51AP1 RANBP1 EXT1 FIBIN TCF21 SBK1 CCDC137 CD248 PTPRZ1 SLC7A5 GAS1 SNAI2 NOP56 CHEK1 MYCT1 IGF2BP1 TMPO FANCI ILF2 ADAMTS15 GJA5 LASP1 ABHD17C C5orf34 VEGFC ADAMTS8 LMNB2 EDNRB FSCN1 TENM2 CEMIP GGH FMNL3 ST3GAL5 DAAM2 POLQ ZBTB2 COL8A1 GRIN2B CAPN5 ZFHX4 ZNF519 TRIM59 CIP2A KIF20B ID2 NHERF1 MAN1A1 PKN3 SIRT2 CDCA2 NFKBIZ GEN1 NMB TTF2 AFAP1 KIF2C SERPINB9 STIL SALL4 ANO4 FGFR3 BMPER TCF3 RANGAP1 TMSB10 RRBP1 GFPT2 ORC6 WDR62 XXYLT1 ATP11C DBF4 HAND1 HACD3 LRRC55 DPYSL5 AKR1B1 GNG11 SPAG5 VAT1L HHIP TSKU HS6ST1 BMP2 PHF6 DDIAS KIAA1549 CSPG4 G3BP1 C18orf54 CLMP B3GNT5 PTTG1 GBP1 PIMREG AHNAK2 TCF7 CCDC18 GAS2L3 PCDH10 UBP1 RGS10 RGS4 HES1 STMN3 PDGFB TAGLN2 TOP2A SLC2A2 CEP135 PSRC1 SNRPE FANCB SPECC1 CYB5R2 TMSB15A FAM167A NOP2 MMP16 ZNF618 EHD2 CKS1B ADAM12 PLAT EFS PLK4 JPT1 NDC1 CRB2 CKS2 RHOJ KIF11 PPP1R14B STMN1 INCENP RTKN2 CRIM1 GEM COL6A3 CTPS1 CDCA3 BCAR3 NEK6 ACOT7 RNFT2 PTBP1 LRRC32 EDIL3 CSDC2 UBE2C SLC20A1 NCAPD2 EPB41L2 AURKB CALM2 CCNA2 POU4F1 NUDT5 ECT2 TLR4 F2R JAM3 ADM PARPBP SMAD6 RRP1B GRIN2A SCML2 FOXM1 P4HA1 WASF1 FBXO5 SEL1L3 BUB1B PAICS MYCN NFATC1 KDR HMGA2 CENPA NETO2 NACC1 CKAP2 NCAPG SERPINH1 C14orf132 ZNF273 MYBL2 CDK1 ITGA4 ERCC6L TACC3 BRCA2 ARAP3 STC2 ST8SIA4 SYT1 PLXND1 L3MBTL3 PIF1 SNTB1 PRDM6 CNNM1 SAMD11 CORO1C CCNF EXO1 MFHAS1 TRAF5 COTL1 VIM WNT11 PKNOX2 BRMS1 MARCKSL1 HMMR PPFIBP2 COL1A1 PRC1 NCAPD3 IRS1 SAPCD2 PTPRB PENK TPM4 FOXC2 DEPDC1B ATP2B1 PPIB TP53I11 DSC3 KIF14 FOXC1 HASPIN SRPK1 NCAPH RCC1 PDE12 PKDCC PLXDC1 TPX2 BNIP3L KHDRBS3 MDFI PRR11 LRIG1 GNG2 FGFR2 G2E3 ASPM LSAMP LIMD2 SPRY4 NCLN LOC102724197 TBC1D2B HAUS6 CELSR3 ALDH18A1 CCNB1 PLEKHA6 TTYH3 MPZL1 ART5 GABRB2 SLC4A7 ITGA8 CENPN EFNB2 TMT1A SASS6 OAF CDR2L STMN2 PRR5L EZH2 MARCKS YEATS2 MGST1 BMP4 TGIF2 MYO1B DIAPH3 ITPR1 ZNF521 PSMG3 ATRNL1 SMAD3 CDC25B PTX3 ART4 LRATD2 MCM7 CDKN3 REEP4 CDC25A GBP4 AFAP1L2 COL6A6 RRS1 ADO PKMYT1 IFNLR1 UBE2S MFSD2A POC1A ENTPD7 ESAM RPP25 IFITM1 KNOP1 ELOVL2 GLIPR2 DLGAP5 NCOA7 ETS1 GAP43 HNRNPAB PTPRT KIT KIF3C CENPE CEP55 CENPL ELF4 FAAP24 ODF2 OLR1 GRIN2D NCAPG2 FADS2 SNRPD1 NUF2 TFPI PEAR1 B4GALNT4 CENPK KPNA2 KCNMB1 NDC80 TOPBP1 CKB UCP2 CDC7 KIF23 BMP10 OIT3 LAMC3 B3GLCT PMEL CDH13 HK2 SLC6A15 HJURP BIRC5 SLBP EFNB1 LOX TRIM4 SH3TC1 FAM171A1 BAZ1A TRIM14 ST6GALNAC5 HHEX TROAP MYH10 ESCO2 ACTA2 ST6GAL2 E2F3 PPP1R16B MTBP GLI2 NOTCH3 NUP205 UCHL1 TYRO3 BAHCC1 RUMY2 TTK CRHBP ACKR3 GATA2 TTLL12 H2AX COLEC11 CDH11 GINS1 CHEK2 HMCN1 CDC20 PACC1 LGALS3 MELK CENPV CALHM5 FABP5 ARHGDIA AURKA EDN1 NGFR TIAM1 DHX33 ODAM BUB1 APOLD1 FZD4 E2F2 FZD7 EPHB3 APLNR SPON2 TRIM38 SPSB1 GLIPR1 STAT4 HAPLN1 CLDN6 NEMP1 EMILIN1 TEK SGK1 H2AC11 CDCA4 MAD2L1 CENPF PPAT FANCD2 KIF22 CRISPLD2 TRERF1 MAB21L2 CCT2 GTSE1 CBL RAB31 CNTN6 SHCBP1 OSBPL10 FBN1 MRC2 MAST1 ARHGEF3 MBNL3 BYSL RAB34 CENPI ANGPT1 MCUB DNAH11 MEX3A GATA5 RAMP2 CSK SGO2 HEYL MN1 PLK1 GSTP1 PDGFRB ID3 DEPDC1 HAS2 BUB3 ARL6IP1 EXOSC5 LIN28B GPC2 MASTL PLTP TRAIP LRP8 DOCK4 MMP10 SMC4 KIF26A NUSAP1 AUNIP LBR SGO1 TRPS1

Column: mmc5.xlsx-Table_S4-MYH7-R403Q_-_vs_Control
Caption: analyzed differentially expressed transcripts that were common to all HCM iCM models (Figure S4C; **Table S4**)  Table S4. Differential Expression from iCM RNA Sequencing
Genes (667): TMSB15A MCUB BST1 COLEC11 DPYSL2 KPNA2 DOK7 MMP14 GINS1 CAPN6 PKN3 BRCA2 PDGFB BMP6 GINS4 MAP3K7CL RHOJ SAPCD2 ZDBF2 EPB41L2 ATAD2 DEPDC1 ANLN DTL CDT1 MND1 GREP1 WDR62 GIPC3 CENPO KCNMA1 ZNF184 HEYL UBA7 THBD HMMR CPAP RAD51AP1 ZNF724 GLIPR1 MMD FXYD5 CLSPN XKR5 TPX2 ATAD5 PLAT F2R WDHD1 CDCA5 PARPBP PTMA TWIST1 DOCK4 PTPRB TRIP13 NUMA1 RECQL CENPI SLC4A7 SYT4 EMP1 LOX PTX3 JPT1 KIF4A CDC25C GFPT2 FIBIN KMT2A NGFR ZWINT PDGFRB CIP2A FANCG ATP1A2 NUP155 TRAF5 COL6A3 RORB ADAM12 CENPA TMEM35A BTN3A2 PRR5L MFAP5 SHCBP1 MAOA SOX17 CERKL FOXM1 CENPL F2RL2 BLM FIGNL1 LRRC17 ACSM3 HS6ST1 DSC3 UHRF1 BTBD19 KIF11 KIF3C CCL21 KIF22 NCKAP5 KCTD16 TK1 KAT6A GLI3 MKI67 CDCA3 CENPE FSTL1 KIAA1549L RFX3 SMAD6 MCM10 ASPM RRM1 MARCKS EME1 STMN3 FOXC2 TRIL ATP2B1 USP18 DDIAS KIF2C CEP55 PTGS2 EMCN FAM171A1 CD274 PTTG1 CENPU VRK1 RARG NCAPD2 PHF19 DOP1B PIMREG LIMCH1 P4HA1 CHEK1 PLEKHA6 ORC6 LDLRAD4 ARHGAP19 CCDC77 CEMIP RECQL4 ID3 RANBP1 S1PR5 DNAH11 GBP4 BTBD6 COL3A1 VEGFC MTFR2 HASPIN EHD2 CDC6 CRHBP CDC25A SMS ZFHX4 TIPE1 E2F2 INCENP CDKN1B SLITRK5 AURKB PLA2R1 DAPK2 CENPF LPL STIL NUP50 PKHD1L1 POLE2 ARHGEF2 TACC3 NDC80 CCNB1 ATP11C PTPRT CDC20 ARL6IP1 LBR CDC25B ADAMTSL1 LOC102724197 LIFR ZNF519 TICRR MMP16 DACH1 CASP8AP2 UBE2S RUMY1 HAS2 CBX1 GATA2 HTRA3 TCF21 ITGA11 ECT2 KIF14 RHOBTB1 GABRB2 TMT1A OLR1 UBE2T SERPINE2 NUSAP1 ATOH8 XRCC2 PRDM16 STMN1 NOTCH3 SLITRK3 HRK UNC13A POLQ C21orf58 DUT GTSE1 NWD2 OSR1 MYCN HHIP DCAF12 DSCC1 HMGA2 GJA4 GPSM2 COL9A3 BUB1 TNS1 ESAM NET1 CCNB2 VANGL1 CEP135 THBS2 COL15A1 PITX2 MTCL2 CIT FAT4 POLA2 ZGRF1 FIRRM PRIM2 GAS2L3 EFS PLXND1 ETS1 TCAF1 ARAP3 GINS3 TYRO3 TRAIP IL1R1 NFYA PCLAF MCM8 SP140L REEP4 TRANK1 GNG11 EFNB2 ADAMTS5 ZNF618 SHISA3 ST6GAL2 MZT1 ANKS1A E2F7 TENM2 GAS1 LRRC55 PPP1R16B SPARC AFAP1L2 SCN5A TGFBR2 POSTN CDK19 MCM6 SNTB1 MMP10 NEIL3 BRIP1 ADAMTSL2 CEP128 LIPA CCDC184 SGO1 TIAM1 PLK4 CHAF1B KNL1 HJURP RRM2 MYCT1 MYH10 PENK ARHGEF3 EPAS1 SGK1 ANTXR1 MASTL LRIG1 BCL11A UBE2C CENPQ DBF4 PRC1 CCDC18 APLNR MAML3 PMEL PLK1 SYNPO COL8A1 GBP1 RNASE1 FZD1 FANCB PTPRZ1 GEM DDX11 ZNF215 GDF7 GJD2 BMP10 SPAG5 HAUS1 RPA3 TM4SF1 PCDH1 ITGA4 VAV3 TMSB10 PCDH10 PRIM1 MYO1B KHDRBS3 NUF2 LIMD2 HSF2 ESCO2 PID1 MYLK EYA2 PTBP1 RAD51 RASSF2 RNASEH2A TOPBP1 ENC1 MAB21L2 DRP2 UTP18 CASQ2 CDC7 PAQR4 COL6A6 MCM3 PECAM1 NMB USP1 CENPK CCDC3 ASS1 ISOC1 L3MBTL3 CCNA2 SKA3 TFPI DLGAP5 CDKN2C CPXM2 VAT1L EDNRB PELI2 FMOD BIRC5 B3GNT5 EPHA7 CENPW EDIL3 NEK6 HAUS6 SPATA13 ERBB4 TNK2 SCML2 IFITM1 SIPA1L1 SP100 FANCA NTM NEK2 NCAPH NCAPG2 SPC24 DKK1 CHRNA3 TIE1 ERCC6L LIN54 AURKA IL17RD SNAI2 NCAPD3 DNA2 PMEPA1 C4orf46 SCARA3 DAAM2 MRC2 HUNK MCM7 EDN1 QSER1 C18orf54 PEAR1 MIS18BP1 RCC1 AFAP1 KIF18B PBK BORA PKMYT1 TAGLN2 C5orf34 CA12 STARD9 LMNB2 RACGAP1 CCDC150 KCNG1 CENPH LIG1 SULF1 H2AX RGS4 ST6GALNAC5 SNRPE TFDP1 SPON1 C1orf21 CDC45 RAMP1 NFE2L3 CKS2 CSPG4 ST8SIA4 PSRC1 SERPINB9 MAD2L1 RAD54L MCM5 NFIB STARD8 PCDH18 CD248 BUB1B LRRC32 MGAT4A PLCB3 CDCA8 CDCA2 LNX2 STMN2 PCNT MTBP SASS6 CALHM5 ZNF521 KIF20B FLRT2 SULT1B1 MXRA5 FAM111B SFRP5 EFEMP1 KIAA1958 MMS22L CDK1 NLRP2 RUMY2 TRIM38 TEK TRERF1 FMNL3 SMOC2 NHERF1 KIF20A BMP4 DSN1 FGD5 ITGA8 KNTC1 KLHL3 ART4 BCOR CDKN3 FEN1 MAN1A1 ELF4 CEP152 CUX1 COL1A1 RBL1 SLBP FANCD2 ERG RFC4 COTL1 HMGB2 TRIM59 SPON2 GPR158 FLI1 DEPDC1B CALCRL EXO1 KCNQ3 GEN1 NRK TMEM88 NCOA7 PRR11 CA14 KIF18A MCM2 TROAP LASP1 DENND2A CDH5 HELLS CKAP2 GRIN2B RTKN2 TLR4 ZNF613 IGFBP5 SIRT2 KIF23 CHAF1A ADCY3 TFPI2 SLITRK2 SPEN ACBD7 H2AZ1 FBLN1 CKS1B PKNOX2 EZH2 GNG2 FBN1 SYT1 NFKBIZ TIMELESS ACKR3 TGM2 ASF1B FRY FANCI NDC1 TTK ORC5 CRIM1 RMI2 ESPL1 OIT3 KNSTRN UBALD2 AQP1 ZNHIT6 TGFBR3 CDKN2A WDR76 MELK ELOVL2 CHTF18 SGO2 MYBL2 PIEZO2 IL7R BCAT1 SPDL1 SH3PXD2B CD34 CARD6 LSAMP BAHCC1 NSD2 GABRA4 POC1A FOXC1 APOLD1 BRCA1 FABP5 ORC1 FRMD4A BNC1 G2E3 LGALS1 CDCA7L C7 SH3TC1 ZWILCH TLE1 MECOM CDON PTPRG ANGPTL2 GJA5 PIF1 XKRX IQGAP3 CKAP2L ECSCR ARSI CHSY1 PODXL MBP SACK1D G0S2 RIN2 SMC4 SEL1L3 MYBL1 POLE NFIA AMER2 FBXO5 PDE3A THY1 STC2 TOP2A RAB3C RMI1 PALMD EMILIN1 C1QTNF6 MCM4 NCAPG GGH RFLNB ADAMTS8 KIF24 MYO10 CENPM LGALS3 NEMP1 HAPLN1 TMPO G3BP1 GINS2

Column: mmc5.xlsx-Table_S4-MYBPC3_-_vs_WT
Caption: analyzed differentially expressed transcripts that were common to all HCM iCM models (Figure S4C; **Table S4**)  Table S4. Differential Expression from iCM RNA Sequencing
Genes (526): APLP1 TUBA4A MLYCD AQP11 MT-ND4L ATP1B2 EPHA4 PHLDB3 IQCN SUSD6 RGL3 LAD1 TSPAN32 ID2 BCAM COX5B CFLAR TMEM185A PBXIP1 NUAK2 CYP2E1 LRRN4 DPP7 BTBD9 ST3GAL1 PLA2G4C ABCD1 FAM162A DNPEP SMIM7 ASB10 EN1 COL10A1 CYP46A1 ITM2A H2AC6 RNF152 BBS9 ANK1 PTH1R MAN2A2 OLFM2 CTSA ATP6V0E1 EPSTI1 SPRYD4 NALF2 COX6A2 KBTBD8 PRKACA QRFPR WNT5B NTF4 ADRA1B MYH7B DELE1 AQP10 COQ8A NFS1 MT1F ALAD SSC4D MTHFR SREBF1 NRL DNAJC27 TIGAR ZNF350 C1orf105 RYR1 TP53I3 IL17B PARM1 CPNE4 RBFOX1 B3GNT7 MYPN TRPM4 PSEN2 MT-ND1 EHD1 PDHA1 BAX POTEJ RAB27B GRAMD2B FRMPD2 DKK3 ZFP3 EIF5AL1 RNF19B CTSD ENPP1 MYL5 NDUFV3 RHOBTB2 BMP2K CORO2B RIMBP2 GNAO1 ASPG ZNF433 ADHFE1 KCNC4 TVP23C SLC16A6 P3H2 TEC SYNE1 TPO EMC10 PIDD1 ENTPD6 CYP1A1 COX6A1 TESC MAP7 GALNT5 NLRX1 TM9SF4 PTK2B ASCC3 GPCPD1 ZNF736 PROS1 MYH6 TMEM80 EPCAM MROH1 COL4A5 TMEM121B TMEM40 PSAP MSX2 ANKRD33B MAPRE3 LAMB2 MYLIP PLD3 UNC80 FDXR PFKFB2 CTSF ATP6V0D1 TCTA MAMDC4 NDRG2 HM13 GADD45A CDH8 CADPS2 TGFA BBC3 SELENOM PIGZ TENT5B MT-CO1 GPRC5B ATP1A3 NAAA RPS27L CMTM5 DMTN AGT ISCU XKR8 SYT7 PNKD FOLR1 MDM2 HADHB MCOLN3 IGF2 ACAP1 MFGE8 LACC1 SDC3 CPVL DAP3 PARVB KLLN HS3ST3A1 IGDCC4 PIGT GPR157 MT-ND2 GPNMB CES2 ADGRG1 NDUFA10 PHLDA3 AMER3 BRINP1 RAB11FIP4 GSAP GPX3 ALPK2 SAT2 ASAH1 GGT7 TRIAP1 PAM ARHGAP30 HTRA1 DNPH1 TMEM98 SLC5A6 RSPH4A MT-ATP6 PHYHIP GRK4 ELF3 CBLN1 CKMT2 SMPDL3A MYOF WNT11 DENND2C PTPN18 SMPDL3B KALRN FRMPD1 PFKP CNTN4 TBX3 CRPPA B3GNT8 LOXL4 ZNF440 PCDHGA10 TBX2 BRSK2 SRSF8 NEFL PLEKHG3 COL4A6 FAM234A ANKRD29 ZNF441 MELTF CST3 REEP6 MT1E AEN H2BC15 PPARGC1B MAP1A GAD1 CADPS POTEI LRAT LAMA1 PDRG1 CD81 GPRC5C ETFB ZNF763 ARMCX4 SDSL INKA2 ADAM28 PCARE ATP5MC1 ACER2 C12orf75 ROGDI GLUD2 TSC22D1 PSAPL1 LANCL2 SGPP2 NOMO1 IGFBPL1 RASGEF1B PTP4A1 DNAI3 SDHA MRPS21 MT-CYB SOD3 NMNAT2 ANXA4 CCDC8 GRB14 UXS1 CROT NPTXR FAS CRYM ELFN1 CA13 PTPN3 TRIM54 UNC13B NPC2 NDRG1 ABCA1 APOE ATP1B4 PRR5 BIN1 RTN4 PRR15 NRTN PTPRN TUFT1 ACE2 GAMT LRRC4 GALNT17 CHGB GRIA3 CDK18 STRA6 PDE4C DUSP15 SHROOM1 CFC1B FAM78A CCND3 RASSF4 NIPAL2 CPE AP5S1 SLC30A2 PHF24 F11R MDGA2 TMEM72 ADAMTS7 DES APOBEC3C SLC39A4 CLCN4 TBX1 NEU3 FOSL1 TMEM182 VAMP1 H2BC21 LYNX1 ANKRD18B H1-2 EPS8L2 TSTD3P TUB MT-ND6 SMPD1 SLC2A4 ZNF44 LRP4 ADAMTSL4 CFC1 HHATL RPP25 INTS6L PCDHA6 TP53 C11orf21 TUBB4A DCX OSBPL3 EDA LRPAP1 ERMAP FBXO32 FBXO2 TANGO2 DGKK PPP2R2C AFF2 ACO2 SLC2A12 PTGER3 MYL7 SESN1 CMKLR2 GSTK1 KNDC1 SHISAL1 KLHDC7A SDC4 BMP2 NHSL2 GDF2 RTL5 FBXO44 ACSF2 SUGCT MT-ATP8 DGAT2 PHPT1 ZNF563 NDUFV1 MT-ND3 PBLD TNFRSF10B OSBP2 MYO1D ABLIM3 MT-CO3 BCL2L1 FAM110D NTN4 FNDC5 GRIA1 NDUFS2 HCN2 ADM KATNAL2 ELMO1 CSF1 USP51 LAMA5 ZNF844 PRSS35 H4C8 SHD PAQR6 ZNF596 NOMO2 ZIC3 CLYBL RENBP TENT5C KCNC3 FZD7 MOB3B POLH PPP1R12B GAA PCSK1N SCN4B UBXN10 PER3 SEC14L5 TSPAN11 CITED4 RASSF10 ATP5IF1 NUCB1 EXD3 RPS6KL1 HMOX1 MSRA TMEM127 PNMA3 CYP2J2 ARRDC3 MT-ND5 VWDE MYH14 CDO1 TMEM135 NFE2 APOBEC2 SLC30A1 GAS6 NFATC2 COMMD7 PRRT3 PRTG RBM11 SLC39A8 PKD1L2 ATP5ME ZNF254 KAZALD1 SLC45A2 SEMA7A SSTR2 INPP5J DPYSL4 PCDHB5 SQSTM1 NLGN1 GLB1 HRC UAP1L1 GABRE KCNA7 SRP14 CAPN3 ZNF442 CDK8 RTN2 LGI2 ZSCAN1 GRN INHA C1QL1 ABCG1 CLSTN2 IP6K3 ZNF552 DPF3 ST6GALNAC3 TMEM63B NRIP3 TTC39A GALC LIF GIPR RRAD COL7A1 SORCS2 CPT2 PLBD2 SYPL2 TMEM41A ADORA1 MOXD1 KHDRBS2 SNX21 TMEM200B CIART MT-ND4 PLIN2 RNF125 FLVCR2 NAV3 SORD SH3GL3 MT-CO2 CEL DDB2

Column: mmc5.xlsx-Table_S4-MYBPC3-R502W_-_vs_WT
Caption: analyzed differentially expressed transcripts that were common to all HCM iCM models (Figure S4C; **Table S4**)  Table S4. Differential Expression from iCM RNA Sequencing
Genes (372): TRIM54 DAB1 NRTN SDC4 AMER1 TTN PARM1 FAM13C MT-CO2 CFLAR MT-ATP8 ZBTB47 ABLIM3 C1orf115 UBE2H CMYA5 SORCS2 LAMA2 MT-ATP6 CPNE5 ORMDL3 EXOC6B MAPRE3 ZSCAN30 ATP6V0D1 ITFG1 LDHD PLA2G4C B3GNT8 SORBS1 LSMEM2 MINDY1 PRKAB2 CSF1 KIF21A UBE2QL1 FLNC SPG11 A2M MROH7 WWP1 JPH1 LAMB2 PACSIN3 PPFIA2 PPL ADAMTSL4 FAM47E-STBD1 RAB27A SLC44A1 CDH8 RBFOX1 DCUN1D3 TYW3 NPNT CST3 H2AC6 CALCOCO1 DKK3 PDK4 LRPAP1 TUBA4A MGLL CBX6 MT-ND6 GRIN3A DPP7 PLAAT3 DENND3 GRAMD2B NRBP2 GPX7 CADPS SLC2A4 CLEC2D CRY2 AGT PAX8 TCAP DOP1A LMOD3 NEGR1 MT-ND2 SYT9 NFKB1 MSRA TESC JAK2 COBLL1 ARVCF CNTN3 COX6A2 GPR17 FLCN EPS8L2 RNF20 PTGFRN MAP3K14 TMEM8B MT-ND4L CPNE8 PDE4C FSD2 SYT2 SCN2B DOCK3 PRKACA PLSCR1 RRAD USH1C CFC1 GPM6B CMBL ALPK2 SSBP2 PTGER3 UTY OPRK1 CASP1 POTEF SGCE PPP1R3A MTMR8 SRP14 POTEE CES2 KDM4C APOBEC2 ALAD SYNDIG1 ANTXR2 GAB2 COL12A1 TNFRSF10C SMIM10L2B PGAP4 B3GALT2 NIPSNAP3A CRYAB CTF1 ISCU PHYH BBS9 NIPSNAP3B MAST2 SLC15A2 RMDN1 ZFP3 CAST GSAP TNMD PAM IRX1 GPNMB COL19A1 EDA MT-ND5 HIF3A ASTN1 FGF5 AP1S2 OBSCN CAMK2B VWC2 SLC35F1 CCNG1 SNAP91 GADD45A ANXA4 CROT STRN LIN37 CADPS2 CTSA HIBADH RNF19B LRRC39 MT-CYB CIAO2B ITPKB MT-ND3 CKMT2 GHR BCAM LRRN3 C1QL1 NKIRAS1 TIAM2 GABRE DNAJB2 KCNAB1 DTNA BMF MAP4 NT5DC2 ARMCX1 L3MBTL4 PPIC THSD4 PER3 PON2 FNDC5 NTN4 PIP5K1B GPHN MAPK4 NLRX1 CYP1A1 CLCN4 EZH1 HLA-C HADHB CPEB4 CYB5R1 COL11A2 FGD6 SORCS1 OLFML3 SLC29A1 LAD1 TEF YPEL2 ENTPD6 CDIN1 MEIS2 CHN2 DUSP22 TSPOAP1 PDE1C GAB3 PPP1R9A SYNE1 WNK1 HPS1 TP53 PEG3 VIPR2 CEP120 SCN4B HHATL ASAH1 PTPN18 KLHL41 RNLS SPOCK1 NEU3 PHPT1 COL7A1 HSPB6 NLGN1 EPM2A FITM2 APOL2 PWWP3B ADHFE1 SPX MAP7 TMBIM4 BLVRB SYNC ASB11 HSDL2 MPC1 LYNX1 NOMO2 MYH14 LRRC49 MLIP BBS12 GAS6 NOVA1 RIMKLB SMCO1 SAMD12 CTSF RHOQ DIRAS3 H3C6 ITSN2 SEMA3A KAT2B LMBRD1 MAPRE2 B2M USP2 GAB1 SLC12A6 RIMKLA SPAG7 CRPPA TRIM9 JUN MGAT4C STXBP6 PAQR6 PPP1R3C TSPAN5 SV2B BTG2 SLC39A8 SPTBN5 NFATC2 TMEM164 SLC25A27 SSR3 SBDS MYOM1 PIGZ HSPB8 PLN MFAP4 NOMO1 ARHGAP20 OTUD1 RAB21 PARVB ATP5IF1 MYH7B ITM2A CLU NBEAL2 COX7A1 FBXO40 RTL5 HRC TMEM40 DNAJB5 HEPH H2BC21 IRX2 ACAP1 ANKS1B PCYT1A CALN1 CES3 ECHDC2 AIG1 TP53I3 NIPAL2 BSPRY PERP REPS2 TPP1 STRIP2 ANK2 MOXD1 CPNE4 PCDHB10 ANK3 NR1D2 ATG16L2 MTHFR GRM1 FNIP2 PODN GABRA4 STAT3 COL17A1 SNRPN C1orf105 REV3L CRYZ KLHDC8B CORIN OLFML2A MYADM SELENOM ARFGEF2 KCNIP2 COL21A1 LOXL4 NALF2

Column: mmc5.xlsx-Table_S4-MYH7-R403Q_-_vs_WT
Caption: analyzed differentially expressed transcripts that were common to all HCM iCM models (Figure S4C; **Table S4**)  Table S4. Differential Expression from iCM RNA Sequencing
Genes (257): CDH8 MMP15 BBC3 CACNA1B SORCS1 ADAMTSL5 FBXO2 NTN4 PKD1L2 NDN POLH SAMD12 RGL3 FAS SDC4 TENT5B H2BC21 GRAMD2B NLGN1 MMP1 ABRA GABRG2 LRRC4 GADD45A ATP5IF1 TSPAN11 CFC1 MYH6 ABLIM3 CMTM5 RGPD3 DKK3 NLRX1 CSAG2 CTSF CNN1 GALNT17 EPS8L2 KLHDC7A GYG1 CRY2 MYO1D SCN4B ANK3 DUSP14 MOXD1 MDM2 DNAJB2 SV2B STRA6 CST3 MRPS21 COL22A1 ENPP1 SLC2A4 AGT MROH1 NFATC2 LAMA1 PCDHA6 PER3 BRSK2 HOXB2 HEPH MYL7 ACADS CPE MAPRE3 ZNF441 B3GNT8 TUBA4A CFLAR CRYZ CEBPD BIN1 GAS6 TP53I3 HS6ST3 KCNC3 LACC1 KRT18 SOCS2 SESN1 H2AC6 RRAD MSRA SRP14 ACAP1 PAM SORCS2 SYNPO2L CPS1 PPFIA2 EHD1 RBFOX1 GALNT5 HTATIP2 ENTPD6 LANCL2 RYR1 TP53 MLIP GGT7 KCNC4 PLN SHROOM1 ATP1B4 ZFP3 EDA PCSK1N LOXL4 COL7A1 RNF125 CTSD PIDD1 TMEM40 MINDY1 PNMA3 PTPRN IGDCC4 BAX SYT7 DAB1 WDR72 NRBP2 SNRPN CTSA MMP24OS SLC45A2 MYBPC3 GPNMB PRKACA BCAM OTUD1 DPP7 MYH14 MELTF TNFRSF10B OSBPL3 KCNE1 NEFL CTSZ CRPPA SLC30A1 TCTA LRPAP1 RTL5 C1QL1 LYNX1 ABCG1 OLFM2 MAGEA3 COX6A2 AEN TM9SF4 PYGB IGFBPL1 ASCC3 FRMPD2 TRPM4 CADPS PTPN18 ARMCX1 NALF2 SLC25A23 NPC2 TTC39A HSPB8 NRTN TRIM54 DNAI3 WDR86 CMKLR2 RNLS UXS1 PLA2G4C SNAP91 CROT CSAG3 DTNA PTGER3 MAGEA4 ISCU MT-ND6 PDRG1 PHPT1 ADAMTSL4 PAX8 MTHFR MYH7B EIF5A ZNF736 BLVRB DUSP15 HRC TPK1 TYW3 KALRN SREBF1 PHLDA3 STRIP2 HMOX1 POTEG TGFA COL10A1 SQSTM1 SELENOM EXOC6B EPSTI1 GAMT ASTN1 ASAH1 CLEC2A MAGEA6 NRIP3 FKBP1C BCL2L1 PSAP SLC35F1 APOBEC3C EMC10 LRRC49 CES2 TNMD SYNE1 CHCHD6 LGI2 HM13 KLHDC8B SOD3 GSAP MAP7 H3C6 PROS1 ACOT2 PLBD2 FDXR DDB2 C1orf105 SLC39A8 SLCO1A2 ANKRD29 BBS9 PIGZ BOK ABCC4 CPNE4 STAT3 GPX3 MAP1A BTG2 NEGR1 PARM1 LAMB2 SERPINA3 APOBEC2 SUSD6
